Paper: PMC5777799
Gene lists read by software from the paper's tables and supplementary files (Rummagene). Names were converted to human gene symbols, whatever the organism studied; row order is not kept.

Column: oncotarget-08-115632.nxml--symbol
Caption: genes showed higher mRNA levels than those in GIST-T1 cells without reovirus treatment (Table **2**)  Expression profiles of apoptosis-related genes displaying at least 10-fold change in expression after treatment with 10 MOI of reovirus in GIST-T1 cellsBCL2A1BIKCASP1CASP10CASP4CD40CD70FASGADD45AHRKLTARIPK2TNFTNFRSF10BTNFRSF9TNFSF10
Genes (16): GADD45A, TNFRSF9, HRK, BCL2A1, CASP10, TNFRSF10B, CASP4, CD70, LTA, TNF, TNFSF10, CD40, RIPK2, CASP1, FAS, BIK
